Paper: PMC13640296
Source: Rummagene, which extracts columns of genes from supplementary tables. Genes are given as human symbols even where the study used another organism, and not in the table's order.

Column: v1.xml-Table_1-Ligands
Genes (32): ADRA1B, ADRA1D, ADRA2A, ADRA2B, ADRA2C, ADRB1, ADRB2, ADRB3, CHRM2, CHRM3, CHRM4, CHRM5, DRD2, DRD3, DRD4, DRD5, HRH2, HRH3, HRH4, HTR1B, HTR1D, HTR2A, HTR2B, HTR2C, HTR4, HTR5A, HTR6, HTR7, TAAR5, TAAR6, TAAR8, TAAR9
